Source: Rummagene, which extracts columns of genes from supplementary tables. Genes are given as human symbols even where the study used another organism, and not in the table's order.

Genes (10): CCL19, IGFALS, KRT17, KRT5, MAPT, MYBPC1, PIGR, S100A7, SYT1, TNNT1
Column: mmc4.xlsx-a_SHAP-RNA-SHAP_TOP_RNA

Paper: PMC12595345
